Paper: PMC12501352
Gene lists read by software from the paper's tables and supplementary files (Rummagene). Names were converted to human gene symbols, whatever the organism studied; row order is not kept.

Column: 41419_2025_8024_MOESM7_ESM.docx-0-Gene_name
Genes (28): ACACA ACLY ATG5 ATG7 CDK4 CDK6 E2F1 FASN GAPDH MAP1LC3B PIK3CA PLIN1 PLIN2 PLIN3 PLIN4 PLIN5 SCD SREBF1 UCHL5 USP1 USP12 USP13 USP15 USP16 USP24 USP31 USP34 USP37
